Gene lists read by software from the paper's tables and supplementary files (Rummagene). Names were converted to human gene symbols, whatever the organism studied; row order is not kept.

Genes (120): A2M ABCC2 ACO2 ACSL1 ACSL3 AFP AKR1C4 ANGPTL3 ANPEP APEX1 APOA4 ATP1A1 ATP6V1A BCO1 C3 C5 CAST CAT CBR1 CD14 CD163 CD47 CD58 CDH1 CES1 CES3 CLDN1 CP CRP CTSD CYP27B1 CYP39A1 DECR1 DPYD EHHADH ENPEP ETFA F12 F2 F5 FASTKD4 FCGR3B FH FTCD GADD45A GDI2 GPI GPX3 GSTA2 HMOX1 HSD11B1 HSD17B4 HSPH1 IGFBP7 IL13RA1 IL6ST IMPA1 ITGB1 ITIH1 ITIH2 ITIH4 IVNS1ABP IYD KDR LAMP1 LBP LEPR LGALS8 LGALS9 LIPC LPIN2 MAOB MAP2K1 MARCHF6 MASP2 MAT2B MBL2 MCL1 MMUT MRC1 MTTP NR1I2 NTAN1 OGT ORM1 PAFAH1B1 PIGK PLIN2 PNISR POLR1C POLR2B PON1 PROC PSMB7 PSME1 PTEN PTGFRN PYGL QDPR RDX SELENOP SERPINA6 SERPING1 SLC27A2 SLC2A2 SLC30A5 SLC35A3 SPP2 SREBF2 STARD4 STAT1 SUCLG1 SULT1A1 TBK1 TFB1M TFRC TLR3 TPI1 TYW3 USP7
Column: pone.0042198.s002.xls-Sheet1-Unnamed_1
Caption: SNV ones. Noticeably, of the 1,455 candidates in the ORFs, 580 ones were nonsynonymous (**Table S2**)  Summary of 580 nonsynonymous SNV candidates. Y, L, B and D indicate Yorkshire, Landrace, Berkshire and Duroc, respectively. Syn and non-syn represent synonymous and nonsynonymous SNV candidates, respectively. The * indicates a stop codon.(XLS)  Click here for additional data file

Paper: PMC3433470
